Paper: PMC11030018
Gene lists read by software from the paper's tables and supplementary files (Rummagene). Names were converted to human gene symbols, whatever the organism studied; row order is not kept.

Column: medi-103-e37616.nxml-Table_1-Gene
Genes (11): APOE CASP1 CCR2 FGF2 HIF1A ICAM1 IL13 IRS1 MRC1 NLRP3 PPARG
